Gene lists read by software from the paper's tables and supplementary files (Rummagene). Names were converted to human gene symbols, whatever the organism studied; row order is not kept.

Genes (10): ATP5PF, F10, F11, F12, F2, F3, F5, F7, F8, F9
Column: 41598_2024_69010_MOESM1_ESM.pdf-0-Function; 41598_2024_69010_MOESM1_ESM.pdf-15-Function; 41598_2024_69010_MOESM1_ESM.pdf-20-Unnamed_0; 41598_2024_69010_MOESM1_ESM.pdf-21-Function; 41598_2024_69010_MOESM1_ESM.pdf-22-Function; and 3 more

Genes (8): ATP5PF, F10, F11, F12, F7, F8, F9, MAMLD1
Column: 41598_2024_69010_MOESM1_ESM.pdf-3-Unnamed_0; 41598_2024_69010_MOESM1_ESM.pdf-25-Unnamed_0

Genes (9): ATP5PF, F10, F11, F2, F3, F5, F7, F8, F9
Column: 41598_2024_69010_MOESM1_ESM.pdf-5-Unnamed_0; 41598_2024_69010_MOESM1_ESM.pdf-27-Unnamed_0

Genes (7): ATP5PF, F10, F11, F12, F7, F8, F9
Column: 41598_2024_69010_MOESM1_ESM.pdf-8-Unnamed_0; 41598_2024_69010_MOESM1_ESM.pdf-13-Unnamed_0; 41598_2024_69010_MOESM1_ESM.pdf-30-Unnamed_0; 41598_2024_69010_MOESM1_ESM.pdf-35-Unnamed_0

Genes (8): ATP5PF, F10, F2, F3, F5, F7, F8, F9
Column: 41598_2024_69010_MOESM1_ESM.pdf-10-Unnamed_0; 41598_2024_69010_MOESM1_ESM.pdf-32-Unnamed_0

Genes (7): F10, F11, F12, F7, F8, F9, MAMLD1
Column: 41598_2024_69010_MOESM1_ESM.pdf-18-Unnamed_0; 41598_2024_69010_MOESM1_ESM.pdf-40-Unnamed_0

Paper: PMC11306219
